Paper: PMC11629015
Source: Rummagene, which extracts columns of genes from supplementary tables. Genes are given as human symbols even where the study used another organism, and not in the table's order.

Column: jitc-12-12-s003.xlsx-ST1_PeptideSelection-Unnamed_2
Genes (110): AKAP13 AP3B1 APOBEC3B APOBEC3H ARHGAP45 ARHGDIB ARHGEF39 BCAT2 BCL2A1 CCL4 CENPM CLYBL CYBA DDX20 DDX3Y DEPDC1 DHX33 DHX37 DHX38 DOCK10 DOK2 E2F2 EBI3 ERAP1 ERGIC1 EXO1 F13A1 FANCA FBXO7 FKBP2 FUCA2 GEMIN4 GLE1 GSTP1 HEATR1 HIVEP1 HNRNPUL1 IGSF3 IL10RA IMMT ITGB2 KDM5D KIAA0040 KLHDC9 LGALS3 LILRB4 LTA MAN2B1 MCM10 MCM3 MIS18BP1 MKI67 MOB3A MRPS34 MTHFD1 MYO1G MYO3B NADK NANS NCAPD3 NDC80 NDUFAF1 NISCH NUP133 NUP210 OAS1 P2RX5 PARP4 PCDH11Y PDCD11 PDIA6 PFAS PGAP6 PPP6R1 PRCP PUM3 RESF1 RPS14 SIK1 SLAMF1 SLC35B1 SLC5A6 SON SP110 SRP14 SSR1 STK32C SWAP70 TAF2 TEP1 TOR3A TRIM22 TRIM42 TRIP10 TSPY2 TTK TXNDC11 TYMP UAP1L1 UBE2G2 UGT2B17 USP15 USP9Y UTY WNK1 XRCC1 YIPF1 ZDHHC6 ZNF419 ZNFX1

Column: jitc-12-12-s003.xlsx-ST4_MULTwBackground-Unnamed_2
Genes (7): DHX37 EBI3 GEMIN4 IL10RA OAS1 USP9Y ZNF419
